Source: Rummagene, which extracts columns of genes from supplementary tables. Genes are given as human symbols even where the study used another organism, and not in the table's order.

Genes (14): ALK TBX2 ISL1 PHOX2B ASCL1 SIRT1 GATA2 LIN28B DBH MYCN HAND1 HAND2 PHOX2A GATA3
Column: KCBT_A_2301802_SM6771.xlsx-Table_S1-NOR-specific_genes

Genes (12): WWTR1 PRRX1 SNAI2 SMAD3 MAML2 NOTCH2 YAP1 HES1 VIM ELK4 FN1 SOX10
Column: KCBT_A_2301802_SM6771.xlsx-Table_S1-MES-specific_genes

Genes (482): LAMP1 GNAI1 SHROOM3 LMAN1 CYBRD1 DNAJC1 COL4A1 CRELD2 PRDX6 RAP1B SPARC TRAM2 FAM3C ANXA1 MAGT1 FSTL1 DNAJC3 MYDGF APOE PCDH18 HSPB1 HES1 EGFR PTPN14 PEAK1 IGFBP6 SRPX FBN2 LIPA PPT1 NRP1 JAK1 CTSC ITM2B PTGFRN TMBIM4 PON2 PDIA6 FLNA ITPRIPL2 FILIP1L SPRED1 IL13RA1 SLC35F5 CXCL12 LATS2 EHD2 CFI SSR1 SPRY1 LTBP1 HS3ST3A1 YAP1 GRN FKBP14 PIAS3 CTSO ARL4A PCSK5 COL6A1 SYPL1 LGALS1 GAS1 PTGER4 STEAP1 DPY19L1 COL5A1 ASPH SOX9 EXT1 PDIA4 SNAI2 NES ARHGEF40 ANXA2 DESI2 SEMA3F PPIB AEBP1 PDE7B LMNA TMEM87B CD164 SPATA20 TGFB1I1 HSPA5 FMOD FZD7 PLSCR1 CBFB CDH11 POLR2L FNDC3B SEL1L3 PXDN COL3A1 EEIG2 ERRFI1 F2R NR3C1 FN1 ATP2B1 LPP FZD2 SHC1 MRC2 SSR3 CLIC4 MYL12A ELK4 SLC30A7 SSBP4 SPARCL1 FAM114A1 NOTCH2 TMED9 CETN2 LAMB1 ERLIN1 UGDH MGAT2 COL6A2 HYOU1 MEOX1 CBLB EGR3 FGFR1 ARHGAP1 EDEM1 SFT2D1 CSRP1 EPHA3 PLEKHH2 PLXDC2 KCTD12 SLC16A4 ITGAV MOB1A PAPSS2 FAM241A NANS GAS2 APP ANXA6 TRAM1 GPC6 CCDC80 PTPRK SCRG1 KLF10 LIFR TWSG1 TXNDC12 CMTM6 MBNL1 SOSTDC1 KIRREL1 PHLDA3 TCF7L2 RIT1 IFI16 GPX8 KCNK2 PTPRG DUSP5 OLFML3 SDC4 WWTR1 MED31 GSN ROR1 HSP90B1 F2RL2 MAN2A1 NPC2 HLA-C NEK7 CYP26A1 IGFBP5 ATP2B4 CALD1 CCN1 PLK2 EGR1 LASP1 CAPN2 HLX TSC22D2 CREB3L2 FLRT2 NIBAN1 CTNNA1 TPM1 TMEM50A TPM2 ACADVL EFEMP2 GNS A2M DUSP14 GDF15 TFE3 CALU PHLDB2 HTRA1 PTBP1 ATP8B2 SLC38A2 PROM1 DLX1 OLFML2A PPIC RAP1A TOR1AIP1 REST POGLUT3 ITGB1 STK38L PLAGL1 FAM43A CPS1 STAT3 DLC1 ADAM19 MGST1 DMD CD59 WLS LOXL2 KANK2 RRBP1 TRIM5 MYADM ABRACL RGS3 FAM120A COL4A2 EVA1A COL6A3 PYGL ARPC1B SERPINH1 FIBIN SH3BGRL ADGRG6 TNC DCAF6 MEST CRABP2 ATP6V0E1 ATP10D PDE3A EXTL2 MAML2 L3HYPDH ENAH ZFP36L1 PLEKHA2 DLX2 RGL1 ITPR1 HLA-F SNAP23 PDLIM1 SGK1 TM4SF1 HOMER1 PRCP ARL1 TNFRSF12A CAVIN1 EMILIN1 RGS10 S1PR3 SIX4 GJA1 SCPEP1 PLOD2 CKAP4 KDELR2 CYFIP1 PALLD COPA NID2 SDCBP HLA-B SYNJ2 SDC2 TMEFF2 SLC39A14 MBTPS1 IFITM3 PHTF2 RNH1 LAMC1 JCAD KLF4 SASH1 MXRA5 SLC38A6 MMP2 AMMECR1 QSOX1 B2M ADGRE5 PCOLCE2 VIM NFIA NBR1 ID1 RIN2 HEXB PLSCR4 GABRR1 LUZP1 GALNT10 ZNF217 ALDH1A3 TPBG C1orf198 SIX1 CAPN6 ITGA10 GORAB TRIL SMAD3 TENT5A SFT2D2 SQSTM1 TSC22D3 LIX1L CPED1 PXDC1 EDNRA LRP10 LITAF COL11A1 SYDE1 LHX8 POSTN PRRX1 AJUBA HLA-A ANXA5 CFH TNMD THBS1 NID1 MEOX2 WNT5A RHOJ COL1A1 BAG3 SVIL EMP1 DDR2 TIMP1 TJP1 KLF6 C1orf54 CMTM3 KIF13A HIPK3 CRISPLD1 TNS1 PRDX4 SERPINE2 ARMCX2 RCN1 NPTN RAB29 SDF4 CNN3 ADAM9 ELAVL1 H2AC6 IQGAP2 INSIG1 TNFRSF1A ROBO1 CD44 LEPROT ZCCHC24 GNG12 CRTAP ACAP2 RECK HNMT CTDSP2 SPCS3 GPR137B PEA15 SURF4 IGF2R ETS1 ATXN1 SEMA3C SLC30A1 PTN TSPAN4 ANTXR1 LRRC17 MBD2 ACTN1 DKK3 MICAL2 C6orf120 TUBB6 TM9SF2 ID3 RNFT1 VCL TMEM263 PRDM6 CTSB NFIC COL12A1 ELK3 RHOC OSTC H2BC12 FZD1 ERBIN ACTA2 PLPP1 RBMS1 DDOST ATP1B1 SPRY4 LHFPL6 WIPI1 BGN ELF1 MANF JAM3 OLFML2B SKIL BMP5 PLS3 ADAMTS5 BTN3A2 BOC PLOD3 RAB31 COL27A1 TFPI RAB13 IL6ST OGFRL1 SUCLG2 P4HA1 QKI EPS8 FAT1 LAPTM4A CD63 BNC2 PDGFC CREG1 IFITM2 NQO1 PDIA3 MGP KDM5B STAT1 DNAJC10 COL5A2 DSE FBN1 KDELR3 DUSP6 LRRC8C ITGA4 HIBADH MYLIP MYL12B ITM2C CILP UAP1 SEC14L1 TGFBR2 FUCA2
Column: KCBT_A_2301802_SM6771.xlsx-Table_S2-Genesets-MES

Genes (360): MXI1 EVL KIF21A PRSS12 NALF1 SINHCAF PRSS3 CHRNA3 CAMSAP1 SOX11 NSG1 ALK MYBL2 CETN3 LRRTM2 CKB CSE1L ANP32A PTS KIF2A ENO2 PBX3 STMN2 ANK2 ANKRD46 DPYSL2 MYO5A NAP1L5 ABLIM1 IGFBPL1 IRS2 TH CCDC167 RBP1 SERP2 SCG2 RAB6B BEND4 NELFCD MAP1B MCM2 ZNF711 GGH PRPH CYFIP2 TCEAL7 NUF2 CXCR4 MAP2 TTC8 FAM169A DIABLO CD200 CHGA FKBP4 EIF1B ACVR1B PIK3R1 ADCYAP1R1 DACH1 NFIL3 NRSN1 ISL1 QDPR DNAJC6 RUNDC3B TMTC4 LEPROTL1 ZNF195 SLIT3 NUDT11 NRCAM BMPR1B CRACD ZNF24 TIAM1 GATA2 SNAP25 CYGB PPP2R3C MYRIP LSM4 GABRB3 MAPK8 DPYSL3 RBMS3 CHGB NEFM NPTX2 DDX39A PBK REC8 RPS6KA2 ASCL1 PRC1 RNFT2 FAXC PEG3 DKK1 GCH1 ARK2C LSM3 RNF157 CEP15 NMNAT2 SYNPO2 CERK FAM107B TAGLN3 NCOA7 GLCCI1 ATCAY ASRGL1 IGSF3 CRH POPDC3 PDK1 MCM6 SYT1 HK2 FZD3 CDKN2C TUBB2A MTCL1 MAGI3 NUSAP1 VRK1 MSH6 ATL1 ELAVL3 INSM2 CDCA5 CEP44 DDC BIRC5 JPT1 RAB33A PLPPR5 RTN2 RALGDS BEX2 PRCD GNB1 SCG3 NAPB PHPT1 POLB RGS17 SIX3 AKAP12 CCP110 ATP6V0E2 BEX1 HES6 ZNF738 GGCT ZNF512 KLHL13 HAND1 NPY TSPAN13 DTD1 RUNDC3A GDAP1L1 GRIA2 TMEM178B SLIT1 GDI1 CACNA1B AKAP1 NANOS1 RBBP8 RUFY3 SV2C NELL2 CCNI NEFL INSM1 DAPK1 CENPU TUB CHML FABP6 GDPD1 CADM1 RGS5 NCS1 ICA1 MAP6 TUBB2B DPYSL5 DNAJC9 SHD CACNA2D2 ATP6V1B2 GAL KIF15 H1-10 AUTS2 TBC1D30 RET KDM1A UBE2C ST3GAL6 DBH KIF1A ACTL6B MYEF2 RIMS3 INO80C ABCB1 ENDOG TMOD2 KLHL23 MCM7 STMN4 L1CAM NCAN GLRX REEP1 SETD7 HS6ST2 PNMA2 GRB10 HEY1 SCAMP5 FIGNL1 TFAP2B CDC42EP3 ZWILCH ZNF704 DLK1 ADAM22 PHF21B SCN3A MMD ELAVL4 DCX ZNF22 UBE2T TMOD1 MANEAL PHOX2B SLC35G2 FEV NARS2 UNC79 MAPT FHOD3 MRPL48 ADGRB3 TUBB4B AHSA1 CELF2 TMEM97 GMNN RFC4 C14orf132 ARL6IP1 PPM1E HNRNPA0 SATB1 TRAP1 CDKN3 EML6 EXOC5 TSPAN7 STRA6 GDAP1 INA FKBP1B LIN28B PARP6 NICOL1 UCP2 MSI2 PRIM1 FAM167A TDG NET1 TOX2 GAP43 BMP7 RNF144A DNAJB1 KIDINS220 ZNF91 PPP1R9A RNF150 OLFM1 TENM4 KLC1 HMGA1 SLC10A4 CCSAP RTN1 ESRRG ZFTA DNER EEF1A2 ARHGEF7 KIF5C ZNF536 FSD1 SBK1 LYN CXADR FAM171B TUBB3 FBXO8 SHC3 CLGN GRK3 NOL4 TACC2 CENPV NSG2 TBPL1 GPR22 OLA1 AGTPBP1 PKIA PHOX2A RIMBP2 RRM2 EYA1 SEPTIN3 CRMP1 SEC11C RANBP1 PHYHIPL TMEM108 FOXM1 GPR27 NGRN GNG4 FBLL1 DUSP4 ACOT7 NNAT CCND1 EML4 THSD7A FOXO3 AP1S2 ELAVL2 STXBP1 CLASP2 SNAP91 FAM163A GATA3 SYT4 NBEA GLDC LMO3 KLF13 KLF7 ABCA3 KNSTRN NCAM1
Column: KCBT_A_2301802_SM6771.xlsx-Table_S2-Genesets-NOR

Genes (157): NTHL1 AADAT UROS MLYCD FH GPD1 YWHAH ETFDH METAP1 MDH2 ALDH1A1 CBR1 RDH11 ACSS1 ERP29 ADSL ELOVL5 SUCLG1 NCAPH2 PTPRG GAD2 HSD17B11 UBE2L6 HMGCL H2AZ1 IL4I1 DECR1 AQP7 GRHPR ACSL5 CA2 GLUL ALDH3A1 HSPH1 HSD17B4 IDH3B CYP4A11 RETSAT ADH7 AOC3 ACADS BPHL FASN ACAT2 PTS PRDX6 CYP4A22 CA4 CD1D ACADL MCEE SDHA IDH3G BCKDHB EPHX1 GABARAPL1 IDI1 ACOT8 OSTC NSDHL ACO2 SDHD BLVRA DLST CD36 HSD17B7 BMPR1B CYP1A1 CIDEA GSTZ1 INMT SMS FABP1 HSDL2 SLC22A5 ACOT2 HAO2 LGALS1 ALDH3A2 HSP90AA1 ENO2 PCBD1 DHCR24 MIF ACADVL CPT1A CRYZ S100A10 ACSM3 HIBCH CPT2 SUCLA2 PDHA1 FABP2 GAPDHS MGLL EHHADH ACADM SDHC ACSL4 ADH1C CPOX HSD17B10 D2HGDH TP53INP2 ACAA1 TDO2 G0S2 PSME1 ECI1 ALDOA HADH ECI2 GPD2 KMT5A ACOX1 RDH16 MIX23 MDH1 RAP1GDS1 ME1 GCDH PPARA ENO3 CRAT ECHS1 ECH1 HMGCS1 VNN1 NBN CBR3 ODC1 ACAA2 HPGD CEL LTC4S APEX1 MAOA ACSL1 AUH ALAD ADIPOR2 REEP6 HADHB DLD PDHB LDHA CA6 UROD FMO1 SERINC1 IDH1 SUCLG2 UGDH HMGCS2 HCCS ALDH9A1
Column: KCBT_A_2301802_SM6771.xlsx-Table_S2-Genesets-FAO

Genes (200): GPC3 DCN CLDN9 COG2 HDLBP EXT2 B3GAT1 ALDH9A1 MET SLC35A3 IDH1 GLCE COPB2 BIK CHST6 CHST1 POLR3K MDH1 PGAM2 PGK1 B3GAT3 DSC2 PGLS CHST2 IRS2 PSMC4 NT5E ANG COL5A1 CHPF ANKZF1 NANP FKBP4 PAM GUSB EGFR AKR1A1 CHPF2 TPBG GAPDHS MERTK PLOD2 B4GALT2 CACNA1H SLC25A13 BPNT1 LHX9 NDUFV3 DDIT4 ADORA2B CHST4 GAL3ST1 GPR87 HK2 ECD SDC2 ARTN PGAM1 SLC25A10 MXI1 CTH TALDO1 SAP30 DEPDC1 ENO2 GLRX PHKA2 ALG1 B4GALT7 ALDH7A1 SLC16A3 CYB5A B3GNT3 MIF AK4 PC GCLC ERO1A MPI AURKA UGP2 MDH2 CHST12 GPC1 GFUS SDC3 PGM2 SOD1 ENO1 EXT1 SPAG4 QSOX1 TGFA LHPP KIF20A TFF3 GOT2 LDHA XYLT2 PLOD1 PPFIA4 ELF3 CAPN5 P4HA1 IDUA ME2 PYGB ALDOA SRD5A3 SLC37A4 ANGPTL4 GNE RPE RRAGD VLDLR GYS2 PAXIP1 SDHC RBCK1 ABCB6 PMM2 CDK1 PDK3 FBP2 GNPDA1 NASP VEGFA IL13RA1 GYS1 CASP6 B4GALT1 VCAN TPST1 GOT1 SDC1 TKTL1 MED24 DLD TXN RARS1 GPC4 CLDN3 GFPT1 IER3 G6PD MIOX PFKP CD44 FUT8 HOMER1 NDST3 GALK2 STMN1 CITED2 PKP2 GALE NOL3 PRPS1 B3GALT6 AGRN LCT GALK1 HSPA5 AK3 B4GALT4 STC1 TPI1 STC2 KDELR3 EGLN3 ME1 AGL SOX9 NSDHL ALDOB PYGL GMPPB PPP2CB HS6ST2 DPYSL4 CENPA CXCR4 HMMR P4HA2 LDHC IGFBP3 KIF2A HAX1 GMPPA HS2ST1 CLN6 PFKFB1 EFNA3 ARPP19 PKM ISG20 ZNF292 PPIA FAM162A TGFBI
Column: KCBT_A_2301802_SM6771.xlsx-Table_S2-Genesets-GLYCOLYSIS

Genes (74): CD80 LILRB1 IGSF6 PIK3CG APOL6 GPR174 THEMIS CD226 NLRC5 TAGAP CLEC7A TAP2 SAMD9L CD53 FYB1 SAMHD1 EVI2B SNX20 CD3G TLR8 CD274 GBP1 TFEC GPR65 IDO1 CD84 CCR5 TNFSF13B SAMSN1 CXCR6 WARS1 IFIT3 STX11 STAT1 TIGIT PARP14 P2RY10 GBP4 CYBB FPR3 SLA2 RIC1 NCKAP1L IL12RB1 IL10RA SPN CSF1 CSF2RB MNDA CXCL10 SRGN PDCD1LG2 CD86 CXCL9 TASL JAK2 IL2RB CCR1 ITK CASS4 TNFRSF9 ITGA4 PTPN22 IFIT2 PTPRC TRIM22 GBP5 ICOS SLFN12L SLAMF8 LCP2 PLEK DOCK2 HAVCR2
Column: KCBT_A_2301802_SM6771.xlsx-Table_S2-Genesets-PD-L1

Genes (100): TAX1BP3 PTK7 ECM1 SERPINE2 DSG2 PTHLH MMP2 TPM4 SLC31A2 COL17A1 THBS1 PLOD3 INHBA EMP3 TNFRSF6B PRSS23 COL5A2 APP CDH13 LTBP1 TPM1 CALU PSMD2 SLC7A8 CXCL14 FKBP9 SEC13 MFAP2 SERPINH1 MAGED2 STON2 MYH9 LAMC2 VIM IGFBP7 COL1A1 ITGA5 P3H2 GSDME HERPUD1 TGFBI SEMA3C CAVIN3 TNFRSF12A CD99 FSTL3 MT2A ACTN1 NAGK MMP10 LGALS1 ARPC1B SERINC1 HTRA1 GALNT2 PLAU CD63 SLC38A5 SERPINE1 LAMA3 BMP1 IL32 ITGB1 ITGB6 LAMB3 PLOD2 ANXA5 NMRK1 MPZL1 ANXA8L1 IGFBP3 TPST1 ACKR3 FRMD6 F3 MAGED1 DKK3 FHL2 PDLIM7 C1S TAGLN SLC39A14 PSAP P4HA2 COL4A2 GJA1 TMED9 EXT2 OCIAD2 RABAC1 TIMP3 PDPN ESYT1 COPB2 DHRS7 ITGA6 TNC FSTL1 MMP1 CAV1
Column: KCBT_A_2301802_SM6771.xlsx-Table_S2-Genesets-PARTIAL_EMT

Genes (200): FUCA1 TNFRSF12A ITGB3 MMP1 LAMA2 MMP3 TGFBR3 DPYSL3 ADAM12 CDH11 PMEPA1 LRRC15 TPM2 CDH2 DCN COL12A1 DKK1 SNTB1 COL11A1 DAB2 COLGALT1 CALD1 PLOD2 THBS1 JUN CXCL6 CXCL8 CALU COL5A2 EMP3 RHOB ITGA5 PTX3 EFEMP2 IGFBP3 FOXC2 SGCD PLOD1 MSX1 SPOCK1 CXCL1 GPC1 SFRP1 LAMA3 SLIT2 MCM7 QSOX1 LUM MFAP5 P3H1 FZD8 COL4A1 EDIL3 CCN1 TNFAIP3 ITGB5 NID2 IGFBP4 PRSS2 FBLN2 NNMT SPP1 GJA1 POSTN VCAM1 APLP1 OXTR IGFBP2 ECM1 SERPINH1 PRRX1 SNAI2 SDC1 FN1 MEST BDNF FSTL3 IL15 GPX7 ABI3BP LRP1 GADD45A TGM2 LGALS1 BMP1 ID2 PCOLCE2 ELN PFN2 FBLN1 GEM RGS4 FMOD ITGA2 FSTL1 ENO2 SCG2 PLAUR VEGFA CCN2 HTRA1 MAGEE1 MXRA5 PVR DST COL6A3 COL1A1 BASP1 ACTA2 FAS CRLF1 MMP14 TNFRSF11B MMP2 TIMP3 CDH6 TFPI2 COL8A2 LAMC2 NTM FLNA NT5E MYLK CTHRC1 PDLIM4 VEGFC TNC COL7A1 IL6 FBN2 PPIB CAP2 ECM2 FBLN5 FERMT2 TAGLN CADM1 SLIT3 INHBA MATN2 BGN PCOLCE TGFB1 LOXL1 COL16A1 COMP GREM1 WNT5A SLC6A8 PLOD3 FAP COL3A1 FGF2 NOTCH2 GLIPR1 TPM1 MGP AREG ITGB1 COL1A2 COL5A3 VIM TGFBI GAS1 SGCB SAT1 SGCG ITGAV PDGFRB SPARC LOX SERPINE1 COL5A1 WIPF1 SERPINE2 COL6A2 LOXL2 LAMA1 CD44 SFRP4 SDC4 PMP22 IL32 COL4A2 THY1 TIMP1 CAPG MYL9 CXCL12 PTHLH TPM4 FBN1 CD59 MATN3 GADD45B THBS2 ANPEP VCAN LAMC1 COPA
Column: KCBT_A_2301802_SM6771.xlsx-Table_S2-Genesets-HALLMARK_EMT

Genes (23): CDK7 CDKN2A RBL1 CCND3 CCNH CCND1 CCNE1 CDKN1B CDKN2D CDKN2B CDC25A CDK1 CCNB1 CCND2 CDKN1A E2F1 CDK2 CDKN2C CDK4 TFDP1 CCNA1 CDK6 RB1
Column: KCBT_A_2301802_SM6771.xlsx-Table_S2-Genesets-BIOCARTA_CELLCYCLE

Genes (199): KPNA2 ILF3 CUL5 HMMR MAPK14 NSD2 EFNA5 MYC KMT5A SLC7A1 PURA INCENP CHMP1A CASP8AP2 ARID4A KIF4A YTHDC1 RPS6KA5 PAFAH1B1 HIRA PTTG1 ODC1 ESPL1 JPT1 TACC3 DDX39A SRSF10 CDK4 EXO1 POLE ATRX CKS1B CENPE CDC27 E2F2 PRP4K SAP30 TOP2A LBR NUMA1 HNRNPU PLK4 PBK MCM3 STIL ORC5 PRIM2 NUSAP1 E2F1 MAD2L1 RASAL2 CDC25B CCNF POLQ PRMT5 SMC1A KNL1 TGFB1 CDC20 SRSF2 HNRNPD CHAF1A TOP1 RAD21 MT2A LMNB1 H2AZ2 PML BCL3 BIRC5 MTF2 KATNA1 NASP RPA2 UBE2S CCNT1 TLE3 RAD23B HMGB3 TPX2 HUS1 CENPA PRC1 SMC4 TNPO2 SMAD3 NUP98 CCND1 SYNCRIP MARCKS CDC6 BUB3 MYBL2 HMGN2 PLK1 SUV39H1 MAP3K20 KIF15 DMD RBL1 H2BC12 EGF CHEK1 TRAIP GINS2 SLC38A1 WRN H2AX MKI67 KIF20B STAG1 NOTCH2 CCNA2 BRCA2 KIF5B KIF22 AURKB PDS5B TRA2B NDC80 BUB1 RAD54L XPO1 RBM14 POLA2 UCK2 TFDP1 FBXO5 CTCF STMN1 DKC1 ABL1 SNRPD1 DR1 SRSF1 AURKA E2F3 SLC12A2 HMGA1 FANCC SQLE NOLC1 RACGAP1 SMARCC1 NUCLEOLIN MEIS2 MCM6 CDC25A H2AZ1 CKS2 TENT4A MNAT1 E2F4 DBF4 KIF23 NUP50 CDKN3 SFPQ MCM2 MEIS1 CUL4A KIF11 TROAP GSPT1 ORC6 CCNB2 SLC7A5 HIF1A CDC45 HOXC10 CBX1 TMPO FOXN3 ODF2 G3BP1 MCM5 UBE2C CDKN1B TTK HSPA8 BARD1 KIF2C NEK2 EZH2 DTYMK KPNB1 ATF5 SS18 UPF1 AMD1 CDK1 EWSR1 CENPF CUL3 SMC2 LIG3 CDKN2C CDC7 CUL1
Column: KCBT_A_2301802_SM6771.xlsx-Table_S2-Genesets-G2M_CHECKPOINT

Genes (124): CDC7 PTTG2 MCM4 YWHAH ORC4 ORC6 HDAC2 WEE1 CDC6 MDM2 CDC26 CDKN2C MAD1L1 CCNE2 CCND2 ORC2 CHEK2 MAD2L2 YWHAQ YWHAG EP300 MCM2 E2F1 SFN RB1 CDK2 PCNA MCM5 BUB1B CDKN2B ANAPC5 HDAC1 CCNA2 CCNB3 GADD45A CCND3 MCM6 TP53 MCM3 CDK4 ANAPC13 ORC1 E2F2 MYC CCNA1 CDKN1C CDC16 MCM7 CDKN2D PRKDC MAD2L1 CDC20 ABL1 ANAPC11 CDC23 ORC3 PKMYT1 CCND1 CHEK1 E2F4 CDC25A CDC45 ANAPC1 GADD45G ANAPC2 WEE2 FZR1 CCNH TGFB3 ATM YWHAB GSK3B CDK7 RAD21 CCNE1 CDC25B RBX1 ANAPC4 SMC1A CDC14B CDKN2A RBL1 TTK SMAD3 CDC25C TGFB2 CDKN1A ESPL1 GADD45B RBL2 SKP1 CDKN1B DBF4 SMAD4 SKP2 YWHAZ CDC27 CDC14A ORC5 E2F3 PTTG1 TFDP1 TFDP2 SMAD2 CDK6 ATR STAG2 CDK1 BUB3 CCNB1 CCNB2 BUB1 SMC1B CUL1 SMC3 ZBTB17 YWHAE CREBBP E2F5 TGFB1 ANAPC7 STAG1 ANAPC10 PLK1
Column: KCBT_A_2301802_SM6771.xlsx-Table_S2-Genesets-KEGG_CELL_CYCLE

Genes (120): CDKN1B YWHAH SMAD3 GADD45G TP53 CDC25C TGFB1 WEE2 ANAPC11 CDC25A CCNH CCNA2 CCNA1 ANAPC2 CDC14A ZBTB17 ORC4 PTTG2 YWHAQ CDC6 E2F2 CHEK1 ANAPC10 CHEK2 CDKN2C ATM WEE1 TFDP2 ABL1 YWHAG ORC2 CDK4 MAD1L1 HDAC2 RBL2 FZR1 CDK1 PTTG1 SMAD2 PLK1 CDC7 CCNB1 CDK7 TTK ESPL1 E2F5 SFN PCNA TFDP1 MCM4 CCND3 ANAPC7 CDC16 DBF4 CCND2 CDKN2D SMC1B E2F1 ANAPC1 TGFB3 CCNE1 EP300 CDK6 CDKN2A YWHAB E2F4 MCM5 CDKN1A STAG2 CDC27 CDC25B ANAPC4 SMC1A ATR CDKN2B ANAPC5 MCM2 ORC6 RB1 CUL1 CDC20 CCNE2 GADD45A MCM7 YWHAZ BUB3 CDK2 MCM3 MYC BUB1 RBL1 ORC3 ORC5 GADD45B TGFB2 CDC14B SMAD4 HDAC1 CDKN1C MDM2 SKP2 CCNB3 CDC23 RAD21 E2F3 RBX1 PKMYT1 GSK3B STAG1 PRKDC ANAPC13 CDC45 CCNB2 SKP1 YWHAE MAD2L2 ORC1 CCND1 SMC3 MCM6
Column: KCBT_A_2301802_SM6771.xlsx-Table_S2-Genesets-WP_CELL_CYCLE

Paper: PMC10795782
